Paper: PMC5059876
Source: Rummagene, which extracts columns of genes from supplementary tables. Genes are given as human symbols even where the study used another organism, and not in the table's order.

Column: cddis2016277a.nxml--Analyte
Genes (14): CCL2, EGF, IL13, VEGFA, IL17A, IL2, CXCL10, CCL5, IL10, IL4, IL1B, IL6, IL18, IL5
